Paper: PMC7147506 (part 2 of 2)
Source: Rummagene, which extracts columns of genes from supplementary tables. Genes are given as human symbols even where the study used another organism, and not in the table's order.

Column: Table_9.xlsx-Table_S9_3-Gene_Symbol
Genes (87): CD1A CD40LG CD248 CD276 KPLCE CCR9 CD48 CD2AP CD300LG TBP CD244 FLOT1 SAXO5 KLRG2 MSRA CD300C PRKDC CD209 CXCR3 POLR1G CD320 CD300LF SLC22A8 CD99L2 CD8B ATP9A GML CD300A PLD1 CCRL2 CD79B CD84 CD6 CD19 CXCR5 CD47 CD101 TESK2 CD9 CD37 CD1B CD44 CD36 SLC16A3 CD164 CCR1 AMPD3 CD80 FUT7 CD58 CD63 CD53 CXCR6 CD59 CD200R1 SIGLEC6 CD40 CCR8 CD46 CD34 CD82 CD28 ITGA2B CD207 KLRC4 CD2BP2 CD5 PFKFB2 CD109 ARG1 CD5L CD163L1 CD22 CD4 CD180 CD74 IDI1 ITGB3 CCR7 IDNK CD96 CD70 PHF7 CCR4 CD1E CD300LB MYL9

Column: Table_9.xlsx-Table_S9_5-Gene_Symbol
Genes (24): CD8A NLRC3 IL2RB TXK CD99 CD81 CD33 GNLY ITK CD3D KLRF1 CD74 CD86 CD3E KLRB1 CD52 CD1D CCR2 LBH FGFBP2 GIMAP4 CD84 CD2 KLRD1

Column: Table_9.xlsx-Table_S9_6-Gene_Symbol
Genes (87): CCR7 CD96 PLD1 CD70 MYL9 CD80 ATP9A CD68 CD83 CD36 KLRC4 PHF7 CD58 CXCR5 CXCR6 CD248 CD84 CD34 CD276 GML FUT7 CD1A CD200 CD40 SLC22A8 P2RY10 CD300LG CD200R1 CCRL2 TESK2 CD44 CD1C CD1B CD7 CD4 CD5L PFKFB2 CD74 CD300LB SLC16A3 CD5 CD300A POLR1G IDI1 ITGA2B CD72 CCR8 CD8B CCR4 CD2BP2 CD22 PRKDC CD180 CD9 CD99L2 CD320 KPLCE KLRG2 CXCR4 CD209 CD2AP SAXO5 CD207 CD40LG CD37 CD101 CD109 TBP KLRD1 CD79B CD164 CD1E MSRA CD6 CD163L1 ITGB3 CD19 CXCR3 CD47 CD244 TREM1 CCR6 ARG1 CCR9 SIGLEC6 CD46 CD53

Column: Table_7.xlsx-Table_S7_3-Gene_Symbol
Caption: ranked on p-value, from highest to lowest (given in Supplementary Information S6–S9; Tables S6.1, **S7.1**)  Table S7.1: ANOVA results for dataset E-GEO 28750, ranked on significance (p-value from lowest to highest). Table S7.2: Results of similar entities analysis for CD177 using dataset E-GEO 28750. Table S7.3: Results of similar entities analysis for FGF13 using dataset E-GEO 28750. Table S7.4: Results of similar entities analysis for GPR84 using dataset E-GEO 28750. Table S7.5: Results of similar entities analysis for KLRK1 using dataset E-GEO 28750. Table S7.6: Results of similar entities analysis for MYL9 using dataset E E-GEO 28750. Table S7.7: Results of similar entities analysis for PCOLCE2 using dataset E-GEO 28750. Table S7.8: Results of similar entities analysis for SLC16A3 using dataset E-GEO 28750. Table S7.9: Results of similar entities analysis for TDRD9 using dataset E-GEO 28750  Click here for additional data file
Genes (11): ENTPD7 ANKRD22 DDAH2 DEFA4 DACH1 FGF13 BPI CA4 PCOLCE2 ELANE PRDM5

Column: Table_7.xlsx-Table_S7_4-Gene_Symbol
Genes (6): ZDHHC19 TDRD9 BPI TMT1B GPR84 DACH1

Column: Table_7.xlsx-Table_S7_6-Gene_Symbol
Genes (41): SAXO5 KLRG2 CD5L CD86 ATP9A MYL9 PLD1 CD68 CD44 PFKFB2 CD226 CD79B CD300C EXOSC4 CD93 CD164 CD9 ALAS1 CD82 CD244 SLC22A8 GOLGA1 CCRL2 CD207 CD33 CD48 AMPD3 CD300LG CDADC1 ITGB3 CD109 FUT7 CD53 PHF7 CD2AP CD84 CD151 CD40 CD36 TGFB1I1 CD47

Column: Table_7.xlsx-Table_S7_7-Gene_Symbol
Genes (9): ZDHHC19 DEFA4 FGF13 PCOLCE2 ELANE BPI DACH1 TDRD9 TMT1B

Column: Table_7.xlsx-Table_S7_8-Gene_Symbol
Genes (84): CD300LB CD37 CD74 SIGLEC6 PFKFB2 CD276 TREM1 SLC22A8 CXCR4 EXOSC4 FUT7 CD40 CD5L CD109 CD6 IDI1 CD86 SAXO5 CD48 CD80 ALAS1 CD1B KPLCE SELP CD44 CD38 CD58 CD1D CD83 CD99L2 CD244 CD200R1 SLC16A3 CD226 CD163L1 CD4 CD82 CD22 FLOT1 CD59 KLRG2 CD300A CD46 CDADC1 CD36 IDNK CCRL2 CCR4 CXCR2 CD300C HMBS CCR2 CCR8 PHF7 TBP CD93 TESK2 CD34 CD2AP CD2BP2 CD300LG CXCR1 GML ARG1 CD1A GOLGA1 CD164 CD9 CD84 AMPD3 ITGB3 TREML1 CD274 PLD1 CD47 CD101 CD53 MAP2K6 CD14 CD209 ATP9A CD8B IER3 MSRA

Column: Table_7.xlsx-Table_S7_9-Gene_Symbol
Genes (8): PCOLCE2 TMT1B TDRD9 ZDHHC19 GPR84 BPI DACH1 CEACAM1
